Paper: PMC10815029
Source: Rummagene, which extracts columns of genes from supplementary tables. Genes are given as human symbols even where the study used another organism, and not in the table's order.

Column: genes-15-00002.nxml-Table_2-Unnamed_0; genes-15-00002.nxml-Table_3-Unnamed_0
Genes (11): TNFRSF9 OSBPL10 CCL5 MMP3 CCL2 IL6 ICAM1 MTHFR MMP1 BDNF APOE
